Source: Rummagene, which extracts columns of genes from supplementary tables. Genes are given as human symbols even where the study used another organism, and not in the table's order.

Genes (20): BICD2 CDC14B CTSL ENTREP1 FAM120AOS FXN NAA35 NOL8 OSTF1 PHF2 QNG1 RNF20 SEMA4D SLC35D2 SLC44A1 SLC71A2 SPTLC1 TDRD7 TMEM245 UBQLN1
Column: v1.xml-Table_1-Gene_symbol

Paper: PMC6954305
